Source: Rummagene, which extracts columns of genes from supplementary tables. Genes are given as human symbols even where the study used another organism, and not in the table's order.

Genes (188): ADAMTS5 AKAP19 ALDH1A2 ALDH1L1 ALDOC ALX4 AMH ANGPT4 ANGPTL5 ANKRD53 ARHGAP20 ARNT2 ASCL2 ASPNAT BCAS1 BCAS4 BHMT2 C11orf87 CA3 CABP1 CACHD1 CACNA1H CADM3 CARTPT CAV2 CAVIN1 CAVIN2 CCNP CD300LG CDKN1C CDO1 CEBPA CFAP65 CHL1 CIDEA CLDN11 CLDN5 CLDN6 CRHBP CRYAB CTXN2 CX3CL1 CXCL2 DACT2 DBX2 DLX4 DLX5 DMGDH DNASE1L2 DPP10 DPP6 EBF1 EBF2 EBF3 ECRG4 EDNRB EEF1A2 EGFR EMX1 EN1 ENPP2 F7 FAM162B FCRL3 FGF2 FOXD4L1 FXYD1 GABRD GALR1 GIPC2 GNAI1 GPRIN1 GPX3 GRIA4 GYPC HAS1 HEPACAM HIF3A HOXA4 HOXA5 HOXB13 HOXC13 HPSE2 HS3ST4 HSPB2 HSPB6 IGF1 IGF2BP3 INA IQSEC3 ISM1 ITGA7 ITPKA ITPRIPL1 JAM2 KCNA2 KCNE1 KIF1A KIT KL KLF14 KLHL29 LDB2 LEP LEPR LHX1 LHX2 LIMS2 LMOD1 LPL LYPD1 MAP1LC3C MAPK15 MAST1 MGLL MME MNX1 MRGPRF MUC1 MYLK NAALAD2 NDRG2 NKAIN1 NKAPL NKX2-5 NRG2 NRN1 NXPH1 ONECUT1 ONECUT2 OR2L13 OTP OTX1 OVCH2 PAMR1 PCSK1 PDE1C PDE2A PDX1 PITX1 PKDCC PLAC9 PLCXD3 PLSCR4 POU4F1 PPP1R14A PPP2R2C PRC1 PREX2 PRRT4 PTK6 PYY RDH5 RET RGS7 S1PR1 SCN3B SCN4A SGCZ SHE SHISA3 SIM2 SLC17A9 SLC22A3 SLC7A10 SOX11 SOX17 SPHKAP SPMIP8 SPRY2 SPTBN1 SSTR1 SYN2 SYNGR3 TBX15 TBX20 TLX1 TMEM132C TMEM220 TRH TSLP USP44 VSTM2A WDR86 ZBTB16 ZIC1 ZIC2 ZMYND10
Column: 41598_2022_5486_MOESM4_ESM.xlsx-Sheet1-mRNA
Caption: of 458 pairs of DMSs-DEmRNAs (including 188 DEmRNAs and 452 DMSs) were obtained (Table **S1**)  Supplementary Information 4

Genes (20): CAV1 COL10A1 COL11A1 CST1 FHL1 GPAM GYG2 HSD17B6 IBSP KCNIP2 KIF4A LYVE1 MMP11 MYOM1 NEK2 NPR1 PKMYT1 PLPP4 RDH5 TNS1
Column: 41598_2022_Article_5486.nxml--Symbol
Caption: and the DElncRNAs involved in their cis regulation were selected for following studies (Table **3**)  11 DEmRNAs that overlap with site&cis target and DElncRNA involved in its cis regulationP-valueALDH1L1SPTBN1MRGPRFCAV2HSPB6PITX1WDR86PENKCACNA1HALDH1A2MME

Genes (11): ALDH1A2 ALDH1L1 CACNA1H CAV2 HSPB6 MME MRGPRF PENK PITX1 SPTBN1 WDR86
Column: 41598_2022_Article_5486.nxml--Unnamed_4

Genes (41): ADRB3 ALDH1A2 ALX4 ARHGAP20 CA3 CAV2 CDO1 CHL1 DES DPP6 EBF2 ECRG4 EDN3 EDNRB FEZF2 GALR1 GIPC2 GRIA4 GYPC HOXA4 HOXA5 HPSE2 HSPB6 ITPRIPL1 KCNA4 KL LEP LEPR NKAPL NRN1 PENK PPP1R14A SHISA3 SOX17 SPHKAP SSTR1 SYN2 TBX15 TF TMEM132C USP44
Column: 41598_2022_5486_MOESM5_ESM.docx-0-Genes
Caption: genes on CpG islands was integrated. A total of 42 DMRs-DEmRNAs were identified (Table **S2**)  Supplementary Information 5

Paper: PMC8821628
